Gene lists read by software from the paper's tables and supplementary files (Rummagene). Names were converted to human gene symbols, whatever the organism studied; row order is not kept.

Genes (100): ABHD3, ACAA2, ACSBG1, ACSL3, ALDH1L1, ALDOC, APPL2, AQP4, ASS1, ATP1B2, BAALC, BCAN, CA2, CAMK2N1, CHCHD10, CHST1, CHST2, CLDN10, CLMN, CLU, CMTM5, CRYM, CXCL14, DAAM2, DHRS3, DKK3, EDNRB, EPHX2, EPS8, EVA1A, F3, FAM107A, FBXO2, FGFR3, FJX1, FXYD1, GABBR2, GABRB1, GABRG1, GJB6, GPC5, GPR37L1, GRIN2C, GRM3, HAPLN1, HEPACAM, HOPX, HSPA2, HTRA1, ID2, IL33, KCNK1, LIMCH1, MERTK, MGLL, MGST1, MLC1, MT3, MYORG, NAAA, NHERF1, NIM1K, NKAIN4, NTM, NTSR2, OAF, PAQR7, PBXIP1, PCDH7, PLA2G7, PREX2, RAMP1, RGCC, S100A1, S1PR1, SCRG1, SDC4, SERPINE2, SFXN5, SLC38A3, SLC39A12, SLC4A4, SLC6A11, SLC7A10, SLCO1C1, SLITRK2, SMPDL3A, SPARC, SPARCL1, SREBF1, TCF7L2, THBS4, TLCD1, TMEM176A, TMEM229A, TRIL, TST, TTYH1, VCAM1, VEGFA
Column: 41467_2025_62528_MOESM3_ESM.xlsx-SVZ_QAD_ptalign_geneset-Q_name; 41467_2025_62528_MOESM3_ESM.xlsx-SVZ_QAD_ptalign_geneset-Q_ID

Genes (74): ADGRV1, ANP32B, ARL4C, ASCL1, BTG2, CCND1, CDK6, CENPM, CORO1C, CRLF1, DCTPP1, DLL1, DLL3, DTL, DTYMK, DUT, E2F1, EGFR, EGR1, FABP7, FOS, FOSB, GADD45G, GMNN, GNL3, GSX1, HAT1, HELLS, HELT, HES6, HMGB2, HMGN5, IER2, JUNB, KCNE5, KLF4, LIMA1, LRRFIP1, LSM2, LYAR, MCM2, MCM3, MCM5, MCM6, MFNG, NBL1, NCALD, NHP2, NKD1, NOLC1, NOTCH1, NOTUM, NPTX2, NR4A1, ODC1, OLIG2, PCNA, PPP1R15A, RBM3, RRM2, SERF2, SIVA1, SLBP, SOCS3, SUMO2, TEAD2, TIPIN, TMEM132B, TNFRSF19, TPM4, UHRF1, UNG, WDR89, ZFP36
Column: 41467_2025_62528_MOESM3_ESM.xlsx-SVZ_QAD_ptalign_geneset-A_name

Genes (73): ADGRV1, ANP32B, ARL4C, ASCL1, BTG2, CCND1, CDK6, CENPM, CORO1C, CRLF1, DCTPP1, DLL1, DLL3, DTL, DTYMK, DUT, E2F1, EGFR, EGR1, FABP7, FOS, FOSB, GADD45G, GMNN, GNL3, GSX1, HAT1, HELLS, HELT, HES6, HMGB2, HMGN5, IER2, JUNB, KCNE5, KLF4, LIMA1, LRRFIP1, LSM2, LYAR, MCM2, MCM3, MCM5, MCM6, MFNG, NCALD, NHP2, NKD1, NOLC1, NOTCH1, NOTUM, NPTX2, NR4A1, ODC1, OLIG2, PCNA, PPP1R15A, RBM3, RRM2, SERF2, SIVA1, SLBP, SOCS3, SUMO2, TEAD2, TIPIN, TMEM132B, TNFRSF19, TPM4, UHRF1, UNG, WDR89, ZFP36
Column: 41467_2025_62528_MOESM3_ESM.xlsx-SVZ_QAD_ptalign_geneset-A_ID

Genes (68): ABRACL, ADARB2, ANKS1B, APP, ARX, BASP1, BCL11B, C11orf96, CDK5R1, CELF4, CITED2, CTXN1, DBN1, DCBLD1, DCX, DLX2, DLX5, DPYSL3, ELAVL3, ELAVL4, ENOX1, FNBP1L, FSCN1, FXYD6, GAD1, GAD2, GNG2, IGFBPL1, KIF5C, LMO3, LRRC7, LY6H, MAP1B, MEX3A, MLLT11, MPPED2, MTSS1, MYT1L, NAV3, NOL4, NREP, NRXN3, NSG1, NSG2, PAFAH1B3, PBX3, PCDH9, PLCL1, PLXNA4, PODXL2, RUNX1T1, S100A10, SCRT1, SHTN1, SNRPN, SP8, SP9, SRRM4, ST18, STMN2, STMN3, STMN4, TIAM2, TMEFF1, TOX3, TTC9B, UCHL1, ZNF704
Column: 41467_2025_62528_MOESM3_ESM.xlsx-SVZ_QAD_ptalign_geneset-D_name; 41467_2025_62528_MOESM3_ESM.xlsx-SVZ_QAD_ptalign_geneset-D_ID

Genes (100): ACSS3, ADCYAP1R1, AGT, AHNAK, ALDH1L1, ALDOC, AQP4, ARAP2, ATP1A2, ATP1B2, BAALC, BBOX1, BDH2, C3, CA2, CCDC80, CHI3L1, CIMAP3, CLU, CRB2, CRYAB, CSF1, CXCL14, DHRS3, DKK3, EDNRB, EFEMP1, EFHD1, ENKUR, EPCIP, F3, FADS2, FAM107A, FAM181A, FGF1, GFAP, GLIS3, GPR37, HEPACAM, HIF3A, HNMT, HOPX, HRH1, HSPB8, HTRA1, ID3, ID4, IL33, ITGA6, ITM2C, ITPKB, KCNN3, LAMB2, LFNG, LIFR, LIMCH1, LRIG1, MAOB, MGST1, MLC1, MT3, NDP, NDRG2, NMB, NTM, NTRK2, PBXIP1, PLA2G5, PLCD3, PLTP, PON2, PROS1, RAMP1, RFX4, RGMA, RHPN1, ROM1, SCARA3, SDC4, SFXN5, SLC1A2, SLC1A3, SLC25A18, SLC4A4, SMOX, SPARC, SPARCL1, SPOCD1, SSPN, TGFB2, TIMP3, TIMP4, TMEM176A, TMEM47, TRIL, TRIM47, TTYH1, TTYH2, VAMP5, VCAM1
Column: 41467_2025_62528_MOESM3_ESM.xlsx-GBM_QAD_ptalign_geneset-Q_name; 41467_2025_62528_MOESM3_ESM.xlsx-GBM_QAD_ptalign_geneset-Q_ID

Genes (71): ALKBH2, ANP32B, APOD, ARC, ARL4A, ATF3, BARD1, BEST3, BTG2, C11orf24, CDCA7L, CENPH, CENPK, CENPU, CENPW, CKS2, CLSPN, CSRNP1, DBF4, DLL1, DUSP6, EGR1, EGR2, ERF, EXOSC9, FBL, FEN1, FOSB, GINS2, GPATCH4, HELLS, IFRD2, ITGB3BP, JAG1, JUNB, KLF2, KLF4, LIMA1, LYAR, MAFF, MCM2, MCM3, MCM4, MCM5, MCM6, METTL1, MTHFD2, MYADM, MYC, NEU4, NFKBIZ, NR4A1, OLIG2, PCNA, PDGFRA, PDLIM1, PPIH, PPP1R15A, PTBP1, PYCR1, RGS16, RPA2, SERTAD1, SLBP, TIPIN, TMEM132B, TRIB1, TYMS, UHRF1, UNG, WEE1
Column: 41467_2025_62528_MOESM3_ESM.xlsx-GBM_QAD_ptalign_geneset-A_name; 41467_2025_62528_MOESM3_ESM.xlsx-GBM_QAD_ptalign_geneset-A_ID

Genes (100): ACTL6B, ADD2, AFAP1, ANK3, ANKS1B, ARK2C, ARL4D, ASPHD1, ATL1, B4GALNT1, BASP1, BCL11A, BEND5, CCNG2, CCSAP, CDC42EP3, CDK5R1, CELF3, CELF4, CEP170, CERS6, CHGB, CSRNP3, CXADR, DBN1, DCX, DIRAS1, DLX2, DPYSL3, DPYSL5, DUSP26, DYNC1I1, ELAVL2, ELAVL3, ELAVL4, FNBP1L, GAD1, GDAP1, GDAP1L1, GNG2, GNG3, GPR161, HRK, JPH4, KALRN, KIAA1549, KIF5A, KIF5C, KLF12, KLHDC8A, MAP1B, MAPK10, MEX3A, MLLT11, MPPED2, MTURN, MYT1L, NOL4, NOVA2, NREP, PAFAH1B3, PARP6, PDZD4, PKIA, PLXNA4, POU2F2, PRKCZ, PROX1, RAB3A, RBFOX2, REEP1, RGMB, ROBO2, RPS6KL1, SBK1, SCN3A, SCN3B, SEZ6, SEZ6L, SEZ6L2, SH3BP5, SHTN1, SNAP25, SOBP, SRRM3, STMN2, STMN4, STXBP1, SYT1, THSD7A, TMEM178B, TRIM36, TTC9B, TUBB4A, UCHL1, WDR47, ZBTB8A, ZNF704, ZNF711, ZNF821
Column: 41467_2025_62528_MOESM3_ESM.xlsx-GBM_QAD_ptalign_geneset-D_name; 41467_2025_62528_MOESM3_ESM.xlsx-GBM_QAD_ptalign_geneset-D_ID

Genes (60): ACTL6B, AHNAK, ANXA1, AQP1, ATF3, AURKB, AXIN2, BHLHE40, BMP4, BMPR1B, BST2, CD44, CDH15, CHST1, CXCL14, DLL3, DSCAML1, EMP1, FAM107A, FAM163B, FAS, GALNT13, GEM, GJA1, HES1, HLA-A, HLA-C, HOPX, IGFBP7, KLHL35, LGI3, LGR5, LGR6, LIMS2, LRIT2, MARCHF4, MKI67, MYO7B, NOG, NOTCH3, NOTUM, PLA2G5, PTPRN, PYGM, RGS20, RPH3A, SAMD9L, SERPINE1, SHH, SLC8A3, SLCO5A1, STOM, SVOP, TCF19, TNFRSF19, TROAP, VCAM1, VGF, WLS, WNT5A
Column: 41467_2025_62528_MOESM8_ESM.xlsx-Spatial_probes_and_spots-Unnamed_0

Paper: PMC12329047
